Paper: PMC11191878
Gene lists read by software from the paper's tables and supplementary files (Rummagene). Names were converted to human gene symbols, whatever the organism studied; row order is not kept.

Column: Data_Sheet_1.xlsx-Table_S3-Unnamed_1
Genes (646): EHD1, CAMK2D, EEF1B2, PSMA7, CFL2, PSMD3, GNAI2, WDR1, ATP5PO, P4HA1, CORO1C, DBN1, ACAA2, FDPS, TMEM119, HSPA9, SUCLG2, PSMA5, TKT, CNN1, NPC1, ANXA5, ANXA2, MDH2, LMCD1, H3C15, RAP1B, GSTP1, HNRNPR, RAB7A, PCK2, SET, PGAM1, PLOD1, THY1, FTL, HNRNPD, RPSA, PCNA, ANXA11, SEC22B, PRDX1, NEDD8, LMAN2, MACROH2A1, RPL27, GBA1, NUCLEOLIN, SRSF2, PSAP, DHX9, SBDS, HSP90AA1, TAX1BP3, OSTC, ANXA1, IDH2, TPP1, EEF1G, EIF3F, MYO1D, RPL11, RPS26, MT-CO2, TXNDC12, SEC24D, DDT, RPS18, SEPTIN2, ALDH1B1, CTNNA1, PRKCSH, AHCY, CALU, H1-3, TAGLN2, SPAG9, YWHAH, PZP, HSPB6, TBCA, LASP1, VCL, VAPA, ALB, DYNC1H1, STIP1, ALDH18A1, HNRNPAB, ARF1, RAB1B, SRSF1, PABPC1, STT3A, P4HB, ECHS1, COL12A1, TUBB4B, ADH5, MYOF, CAV1, HNRNPA1, MYL9, LMNA, UGP2, ITGA5, PGM1, REXO2, XRCC6, HNRNPM, TPD52L2, TUBB2A, RPL22, GSN, GFPT1, RPL9, FLNB, RPS3A, SHMT2, NAGK, RPS19, UBA52, PLIN3, RBM14, TUBB, SCARB2, CDC42, ARHGDIA, RPS29, PRAF2, PSMB2, ASNS, ACTG2, ERP44, DDX39B, OTUB1, RPL18, KPNA3, CLTA, YBX2, NCSTN, HNRNPA3, FERMT2, PAFAH1B2, ARPC4, BANF1, PPP1CB, COPA, HSPA8, RACK1, CAPZA1, THBS1, PSMA4, TNPO1, CAP1, CRTAP, AHSG, CTSB, RAN, NAP1L1, FKBP3, SRM, RPL15, HADHB, HLA-C, TUBB3, ESD, GLS, PPP2R1A, VIM, PDLIM7, CTTN, ITGB1, NME2, GAPDH, RAB21, PCBP1, RPL4, SSB, EIF4A1, CALD1, MME, VKORC1, RPN1, RPS8, SSR1, TXNRD1, SNX3, HADHA, H2AZ2, ILF2, APRT, ATP5F1B, VDAC3, RPL31, SEC61B, ACLY, S100A4, ACADVL, LDHB, FLNC, ACTR1A, CALM1, NEK7, MAP1B, TMED10, RPS9, FSCN1, ATL3, GDI2, RPL8, P4HA2, CTSA, RPL13, SRI, ALDH1L1, KPNB1, CKAP4, MDH1, ATP6V1E1, CAVIN3, LAMTOR5, NUCB1, SEC23A, SERPINE2, AHNAK2, RCN1, YWHAB, TXNDC5, FHL1, LAMP2, CCT7, SEPTIN11, HDLBP, PDIA4, HYOU1, AKR1C3, HNRNPUL2, FAM114A1, PEBP1, DDOST, RPS15A, CALR, RPS21, UBE2K, PKM, YWHAE, ACO2, DARS1, EZR, FLNA, AHNAK, LIMS1, HBG2, UBE2V1, NIBAN2, UGDH, SUMF2, CCT5, NPTN, FN1, CCT4, GLG1, ATP5F1A, EIF2S1, RPS23, SND1, AKAP12, CCT6A, PSMC1, ACTB, NSF, RPS2, HSP90B1, CLIC4, GNB1, ACAT1, TGM2, RPS6, TPT1, ACTG1, MYO1B, RCN3, CBR1, YWHAG, CARS1, FLOT1, SLC25A24, ARPC1B, ACTR2, FAU, GARS1, RARS1, PDLIM5, CTSD, RPL3, RPL19, S100A13, TXNDC17, RPL28, OGDH, PRDX3, RPL30, VDAC2, PGD, RHOA, TCP1, ANPEP, LMNB2, HDGF, RPL24, DBI, DYNC1LI2, SH3BGRL, BAX, CYCS, SERPINB6, HSPB1, CAND1, GLO1, RPS25, SOD2, RPLP2, DLD, TUBA1B, PSMA1, ARPC2, BLVRB, MGST1, YWHAQ, PCBP2, PTBP1, RPS7, TUFM, MANF, PDAP1, ATIC, SLC25A3, NQO1, ETFB, PSMD2, COPB2, S100A6, CAPN2, IPO5, FKBP10, COL6A1, SPTAN1, HNRNPDL, TPM4, A2M, MTHFD1, RPL23, EIF5A, ARF4, HNRNPH3, CD44, G6PD, RAB14, LRPAP1, RPS10, COPB1, RPS24, TARS1, MYLK, DPYSL2, RPS20, ALCAM, CTSK, CCT2, IPO7, COPG1, PHB1, PSMC3, PRDX5, LGALS1, NT5E, ATP5F1C, PDIA6, FKBP9, CAPG, PARVA, HNRNPU, CMPK1, MRC2, PRDX2, VPS35, CCT8, CAVIN1, SSR3, TUBB6, PLS3, CRYAB, TPM1, RPLP1, RPS3, MYDGF, HEBP1, HSPB7, CAPNS1, IQGAP1, XRCC5, ESYT1, CD81, EIF3C, HMGA1, GSTO1, EIF4H, RNPEP, DLST, TPM2, RAB11B, NDUFS7, PDCD6IP, HNRNPH1, S100A16, ARPC5, CLIC1, VAMP3, ACTN4, DDAH2, SSR4, RTN4, PPIA, CKB, PGK1, COX6B1, KRT6C, PLEC, PGRMC2, AP2B1, COL1A1, HNRNPA2B1, STAT1, MAP4, DSTN, H2AC1, LRP1, RPS4X, RPLP0, NACA, ATP6V1A, ATP2A2, SEC31A, LGALS3, CCT3, PFN1, ANXA4, TXN, DPP4, GSTM1, EIF3E, DDX5, TAGLN, RRBP1, HINT1, PDIA3, PPIB, PYGB, SEPTIN7, ZYX, EHD2, YARS1, DCTN2, ENO1, UBE2L3, RPS12, KHSRP, LAMP1, CSRP1, HSPA4, RPL29, EEF2, ERH, MVP, CLTC, EPHX1, RPL14, PPP2CA, SLC25A5, RPL7, RPL7A, HK1, TALDO1, PEA15, HSPD1, ILF3, RPL17, MYH9, PSMD11, TUBA1A, SLC25A6, RPL10, AK1, CNN2, NPM1, PSMA6, VCP, MIF, RNH1, VDAC1, BAG2, GPI, FAM3C, RPL6, RPL27A, SCP2, CSTB, CUTA, PTMS, EIF2S3, MTPN, ARPC3, CNN3, GLUD1, IARS1, FASN, TLN1, AP2A1, HNRNPK, NARS1, ATOX1, RPL13A, LDHA, EEF1D, EPRS1, UCHL1, ITIH3, EEA1, CYBRD1, CAPZB, RAB10, RAB2A, USP5, H1-5, H4C1, PHGDH, PTX3, GANAB, ST13, SEPTIN9, VAT1, RPL10A, CYB5R3, CD59, RAC1, RPS5, RAB5C, RPS28, TPI1, UBE2N, CD63, HNRNPL, PSME1, SDCBP, PALM2AKAP2, RPL12, RPS17, STMN1, ALDOA, PSAT1, CS, GBE1, IDH1, PSMC6, CFL1, RPS13, PHB2, ACTN1, S100A11, LMO7, SPARC, ERP29, HNRNPF, LRRC59, CANX, HMGB1, PRPS1, RPN2, RAD23B, STX7, GNG12, PTGES3, PFDN2, SUB1, TAF15, ANXA6, MYL12A, PGRMC1, ARL6IP5, COL6A2, USO1, ARCN1, TMEM43, PDCD5, ACTR3, LAMTOR1, MMP14, FSTL1, PARK7, PRDX4, USP14, NUCB2, HSP90AB1, RPL5, EEF1A1, KIF5A, MYL6, SYNCRIP, WARS1, SOD1, SH3BGRL3, SEC13, CLTB, HSPE1, IKBIP, GNS, PRKAR1A, HECTD4, MSN, RPL23A, CAPZA2, ATP5F1D, SFPQ, LIMA1, CAPN1, CPNE3, TMED9, TPM3, SNX9, UBA1, SERPINH1, SEC61A1, RPS16, FKBP2, SPTBN1, ATP5PD, HSPA5, MYO1C, PRDX6, CNOT12, SAR1A, COL6A3, PLPP3, COL1A2, YWHAZ
